Paper: PMC10838290 (part 3 of 5)
Source: Rummagene, which extracts columns of genes from supplementary tables. Genes are given as human symbols even where the study used another organism, and not in the table's order.

Column: 41467_2024_45308_MOESM6_ESM.xlsx-Table_3_ARCHS4_Tissues_shANKRD1-Unnamed_53
Genes (45): ADCY6, AHNAK, ALDH3B1, BAMBI, CALD1, CAMK2D, CD99, CDKN1A, CITED2, COL1A1, DAB2, DRD1, EPB41L1, FBN2, FGFR2, FOSL2, GADD45B, GAS6, GPC1, HSPB7, LMF1, LRP12, MAFK, MAMLD1, MFAP3L, MMP19, MYO1D, OGDH, OPN3, PAPSS2, PKP4, PLEKHO2, RHOBTB1, SEMA3C, SERPINH1, SNX7, SORBS2, SSH1, SYNC, TAGLN, THBS2, TMEM98, TMTC1, TSPAN4, TXNDC5

Column: 41467_2024_45308_MOESM6_ESM.xlsx-Table_3_ARCHS4_Tissues_shANKRD1-Unnamed_54
Genes (43): ADCY6, AGO1, AHNAK, AJUBA, ATP8B2, B4GALT2, CALD1, CAMKK2, CEMIP, CLIC3, CNN1, COL1A1, CPA4, CRIM1, DMPK, DRD1, EHD2, FGFR2, FKBP9, FSTL1, GAS6, HAPLN3, HCN1, HDAC7, LZTR1, MFAP3L, MYO1B, NDFIP2, OPTN, PDE3A, PLXNA3, RHOBTB1, ROR1, RRBP1, SEMA3C, SERPINH1, SNX7, STC2, TGFB1I1, THBS2, TMTC1, TSPAN4, ZBTB7B

Column: 41467_2024_45308_MOESM6_ESM.xlsx-Table_3_ARCHS4_Tissues_shANKRD1-Unnamed_55
Genes (43): AJUBA, ARHGEF6, ARNT2, B4GALT2, CCN5, CD151, CITED2, CLEC3B, CNN1, CPA4, CRIM1, CYB5R1, DAB2, DBN1, DHRS3, EHD2, FHL1, FKBP10, FSTL1, GAS6, HCN1, HSD17B6, IRAG1, JAG1, KCTD11, LAYN, MYO1B, MYO1C, MYO1D, NDRG1, NLGN4Y, PAPSS2, PCDHGC3, PLPPR4, PPIC, RHOBTB1, SEMA3C, SERPINH1, SNX7, TBC1D8B, TSPAN18, TXNDC5, WNT2

Column: 41467_2024_45308_MOESM6_ESM.xlsx-Table_3_ARCHS4_Tissues_shANKRD1-Unnamed_56
Genes (43): ADCY6, ARHGEF6, ATP2B4, BAMBI, CALCOCO1, CDKN1A, CEMIP, CLEC3B, CNN1, COL1A1, CPA4, CYB5R1, DAB2, FAM171B, FBN2, GADD45B, GHR, HSPB7, JAG1, LAYN, LEP, MAFK, MAGED1, MFAP3L, MYO1C, MYO1D, MYO1E, NDFIP2, OPN3, PALMD, PAPSS2, PDE4DIP, PLEKHO2, PPIC, RRBP1, SNX7, TGFB1I1, THBS2, TMTC1, TSPAN4, TXNDC5, VCL, WNT2

Column: 41467_2024_45308_MOESM6_ESM.xlsx-Table_3_ARCHS4_Tissues_shANKRD1-Unnamed_57
Genes (41): ACO1, ADAMTS5, ADCY6, CDKN1A, CEMIP, CLEC3B, COL1A1, CPA4, DMPK, EHD2, EPB41L1, FGFR2, FSTL1, GALNT7, GAS6, HSPB1, HSPB7, JAG1, KANK1, LRP12, MFAP3L, MUC1, MYO1C, MYO1E, PALMD, PCDHGC3, PDE3A, PDE4DIP, PPIC, RHOBTB1, SEMA3C, SNX7, SORBS2, STC2, TAGLN, THBS2, TINAGL1, TMEM98, TMTC1, TPD52L1, TXNDC5

Column: 41467_2024_45308_MOESM6_ESM.xlsx-Table_3_ARCHS4_Tissues_shANKRD1-Unnamed_58
Genes (42): AHNAK, AJUBA, ALDH1B1, AMACR, ARNT2, ATP8B2, B4GALT2, CALCOCO1, CALD1, CCN5, CD99L2, CEMIP, CORO1B, CPA4, CRIM1, DAB2, EHD2, EPB41L1, FBN2, FGFR2, FSTL1, GADD45B, GPC1, HIBADH, JAG1, JPH2, KANK1, LAYN, MAFK, MFAP3L, MYO1D, NDFIP2, NDRG1, P4HA1, PALMD, PLPPR2, RHOBTB1, RNF103, TGFB1I1, TMTC1, TRAM2, WNT2

Column: 41467_2024_45308_MOESM6_ESM.xlsx-Table_3_ARCHS4_Tissues_shANKRD1-Unnamed_59
Genes (40): ADAMTS2, ADAMTS5, AHNAK, B4GALT2, BAMBI, CALD1, CD99L2, CEMIP, COL1A1, CRIM1, CTSZ, DMD, DMPK, EPB41L1, FKBP10, GPC1, HCN1, IRAG1, JAG1, LAYN, LMF1, MFAP3L, MYO1C, MYO1D, NDRG1, NFASC, PAPSS2, PDE3A, PPIC, RHOBTB1, RRBP1, SDC3, SERPINH1, SORBS2, TAGLN, TCEAL6, TGFB1I1, TINAGL1, TPD52L1, VAT1

Column: 41467_2024_45308_MOESM6_ESM.xlsx-Table_3_ARCHS4_Tissues_shANKRD1-Unnamed_60
Genes (41): ADAMTSL4, ADCY6, BAMBI, CAMK2D, CD151, CDKN1A, CLIC3, COL1A1, DMD, DMPK, EHD2, FKBP10, GLMP, GNB4, GSN, GYS1, HSD17B6, HSP90B1, JAG1, JPH2, KATNIP, LAYN, MAFK, MGAT5, MUC1, MYO1B, PCDHGC3, PMP22, RHOBTB1, RRBP1, SEMA3C, SETD7, SNX7, STC2, TAGLN, TM4SF20, TNFAIP1, TSPAN4, UGCG, UGP2, VAT1

Column: 41467_2024_45308_MOESM6_ESM.xlsx-Table_3_ARCHS4_Tissues_shANKRD1-Unnamed_61
Genes (37): ADAMTS1, ADAMTS2, AHNAK, ATP8B2, CALD1, CDKN1A, CITED2, CNN1, COL1A1, CORIN, CYB5R1, DHRS3, DMPK, EHD2, FHL1, FKBP10, FLNA, GNAS, GPC1, HAPLN3, HIBADH, IRAG1, JAG1, JPH2, LAYN, LZTR1, MAFK, MOSPD3, MYO1E, PALMD, RHOBTB1, SERPINH1, TCEAL3, THBS2, TMTC1, UGCG, ZBTB7B

Column: 41467_2024_45308_MOESM6_ESM.xlsx-Table_3_ARCHS4_Tissues_shANKRD1-Unnamed_62
Genes (37): ADAMTS2, ATP10A, B4GALT2, CALD1, CDKN1A, CLEC3B, CNN1, COL1A1, CRIM1, CTSZ, DAB2, DMD, DMPK, EHD2, EPB41L1, FAM171B, FOSL2, FSTL1, JAG1, LMCD1, LRP10, MAFK, MGAT5, MYO1B, PIP5K1A, SEMA3C, SETD7, SH3PXD2A, SNX7, TGFB1I1, THBS2, TPD52L1, TRAM2, TSPAN4, UGP2, VAT1, ZBTB7B

Column: 41467_2024_45308_MOESM6_ESM.xlsx-Table_3_ARCHS4_Tissues_shANKRD1-Unnamed_63
Genes (38): ADAMTS5, ADAMTS7, ADAMTSL4, ADCY6, ATP10A, ATP2B4, ATP8B2, CALD1, CLEC3B, DAB2, DHRS3, DIPK1A, DMPK, EHD2, FHL1, FKBP10, FLNA, FSTL1, GPC1, HSPB7, LAYN, LRP10, MCFD2, MYO1C, MYO1D, NDRG1, NFASC, PALMD, PLPPR4, PNPLA2, SERPINH1, SH3PXD2A, SNX7, TCAF1, TMEM98, TMTC1, TNFAIP1, ZBTB7B

Column: 41467_2024_45308_MOESM6_ESM.xlsx-Table_3_ARCHS4_Tissues_shANKRD1-Unnamed_64
Genes (39): ADAMTS1, ADAMTSL4, ADCY6, ALDH1B1, APBB1, ATP10A, B4GALT2, BAMBI, CAMTA2, CDKN1A, COL1A1, CPA4, CRIM1, CTSZ, DAB2, DMPK, EHD2, FMN1, FOSL2, GNA12, GPC1, GYS1, HIBADH, HSPB7, MUC1, MYO1B, NDRG1, P4HA1, PRR5L, RHOBTB1, RRBP1, SH3D19, SNX7, SORBS2, STC2, THBS2, TRAM2, ZBTB7B, ZNF106

Column: 41467_2024_45308_MOESM6_ESM.xlsx-Table_3_ARCHS4_Tissues_shANKRD1-Unnamed_65
Genes (40): ADAMTS1, AMACR, BAMBI, CALD1, CCN5, CLIC3, CNN1, COL1A1, DMD, EHD2, EPB41L1, FKBP10, FLNA, FSTL1, HSD17B6, HSPB7, IRAG1, JPH2, KATNIP, KIAA0319L, LAYN, LMF1, MAFK, MFAP3L, MYO1D, MYO1E, NCS1, NDFIP2, PDE3A, SERPINH1, SH3RF1, SNX7, SORBS2, TGFB1I1, TMEM98, TMTC1, TRAM2, TRPC6, TSPAN18, ZBTB7B

Column: 41467_2024_45308_MOESM6_ESM.xlsx-Table_3_ARCHS4_Tissues_shANKRD1-Unnamed_66
Genes (36): ADAMTS1, ANKRD1, CALD1, CCN5, CD99L2, CDKN1A, CITED2, CNN1, COL1A1, DAB2, EHD2, EPB41L1, FGFR2, GHR, HSPB1, IRAG1, JAG1, MAFK, MAP4, MYO1B, NCS1, NDFIP2, NDRG1, P4HA1, PDE3A, PODN, PTGIS, SETD7, SMG6, SNX7, STC2, THBS2, TMEM98, TSPAN4, WNT2, ZBTB7B

Column: 41467_2024_45308_MOESM6_ESM.xlsx-Table_3_ARCHS4_Tissues_shANKRD1-Unnamed_67
Genes (36): ACO1, ADAMTS5, ANKRD1, ARHGAP1, B4GALT2, BAMBI, BST1, CLEC3B, COL1A1, ECSIT, EHD2, FSTL1, GPC1, GSDME, GSN, GYS1, JAG1, LMCD1, LZTR1, MAFK, MAP4, MFAP3L, MYO1C, MYO1E, NCS1, NPY5R, PAPSS2, PMP22, PODN, SERPINH1, SNX7, STC2, TGFB1I1, THBS2, TMEM98, TPD52L1

Column: 41467_2024_45308_MOESM6_ESM.xlsx-Table_3_ARCHS4_Tissues_shANKRD1-Unnamed_68
Genes (39): ACTC1, ADAMTS7, ANKRD1, ATP2B4, B4GALT2, BST1, CD99, CLEC3B, CPD, CTSZ, DAB2, DMD, DMPK, FKBP10, FOSL2, FSTL1, HK1, IRAG1, JPH2, KIF1C, LRP10, MAFK, MAMLD1, MGAT5, MYO1B, MYO1C, NDFIP2, NDRG1, PAPSS2, PCDHGC3, SERPINH1, SETD7, SLC2A10, SNX7, TCEAL6, TSPAN18, VAT1, WFDC1, ZBTB7B

Column: 41467_2024_45308_MOESM6_ESM.xlsx-Table_3_ARCHS4_Tissues_shANKRD1-Unnamed_69
Genes (41): ACO1, ADAMTS2, ADAMTS5, ADAMTS7, B4GALT2, BAMBI, CDKN1A, CNN1, COL1A1, CTSZ, DAB2, FGFR2, FKBP10, FOSL2, GPC1, GSN, HEG1, HSPB7, IDH2, IRAG1, JAG1, LAYN, LIMS2, LMCD1, MAFK, MUC1, MYO1C, NDRG1, PAPSS2, PDE3A, PKD2, SCRN1, SH3D19, SNX7, SORBS2, TCEAL6, TMEM98, TPD52L1, TSPAN4, TXNDC5, WNT2

Column: 41467_2024_45308_MOESM6_ESM.xlsx-Table_3_ARCHS4_Tissues_shANKRD1-Unnamed_70
Genes (34): ACTC1, ADAMTSL4, ADCY6, ARHGEF17, ATP8B2, CALD1, CDKN1A, CLIC3, COL1A1, DIPK1A, FGFR2, FKBP10, FLNA, GADD45B, GSDME, GYS1, LRP10, MAFK, MYO1D, OPN3, P4HA1, PALMD, PDE4DIP, PODN, POLH, PTGIS, SERPINH1, SH3D19, SH3PXD2A, TCAF1, TRAM2, TSPAN18, TXNDC5, WFDC1

Column: 41467_2024_45308_MOESM6_ESM.xlsx-Table_3_ARCHS4_Tissues_shANKRD1-Unnamed_71
Genes (33): ADAMTS1, ADAMTS7, ATP2B4, B4GALT2, BAMBI, CALD1, CDKN1A, CILK1, CPA4, DMD, DSP, FKBP10, FOSL2, GALNT7, HAPLN3, HSPB7, JPH2, LRP10, MYO1D, OGDH, P4HA1, PARD3B, PODN, RHOBTB1, SH3RF1, SLC2A10, SORT1, STC2, TCEAL3, TGFB1I1, USP9X, YIPF3, ZBTB7B

Column: 41467_2024_45308_MOESM6_ESM.xlsx-Table_3_ARCHS4_Tissues_shANKRD1-Unnamed_72
Genes (33): ACTA2, ANXA6, CCN5, CDKN1A, CHD3, CILK1, CLEC3B, CLIC3, COL1A1, DAB2, DRD1, DSP, FGFR2, FHL1, FKBP10, GPC1, HEG1, JAG1, LBH, NCS1, PCDHGC3, PDE3A, PRRC2A, PTGIS, SMPD1, SORBS2, SORT1, STC2, TGFB1I1, TNFAIP1, TPD52L1, TRAM2, VAT1

Column: 41467_2024_45308_MOESM6_ESM.xlsx-Table_3_ARCHS4_Tissues_shANKRD1-Unnamed_73
Genes (34): ANKRD1, APBB1, ARHGEF17, ARL4D, BAMBI, CDKN1A, CRIM1, CTSZ, CYB5R3, DMPK, FOSL2, GLMP, GPC1, GSN, HIBADH, HSPB7, IRAG1, LMCD1, MAFK, MUC1, MYO1D, MYO1E, NDFIP2, NPY5R, PKD2, PMP22, PODN, RBM3, SERPINH1, SH3PXD2A, SH3RF1, TGFB1I1, TPD52L1, TRAM2

Column: 41467_2024_45308_MOESM6_ESM.xlsx-Table_3_ARCHS4_Tissues_shANKRD1-Unnamed_74
Genes (27): ACO1, ACTC1, ADAMTS5, ADAMTS7, ADAMTSL4, ATP2B4, B4GALT2, CLIC3, COL1A1, DHRS3, DMPK, EHD2, FMN1, GADD45B, HSPB7, LATS2, MSRB3, MYO1C, MYO1E, PALMD, SH3RF1, SLC2A10, SNX7, TGFB1I1, TRAM2, TSPAN18, TSPAN4

Column: 41467_2024_45308_MOESM6_ESM.xlsx-Table_3_ARCHS4_Tissues_shANKRD1-Unnamed_75
Genes (31): ADAMTS1, ATP8B2, CDH11, CITED2, COL1A1, CPA4, DAB2, EPB41L1, FKBP10, FLNA, FOSL2, HEG1, IRAG1, JPH2, MAFK, MYO1D, MYO1E, PARD3B, PCDHGC3, PDE3A, PDE4DIP, SH3D19, SMG6, SORBS2, TAT, TNFAIP1, TRAM2, TSPAN18, WFDC1, WNT2, ZBTB7B

Column: 41467_2024_45308_MOESM6_ESM.xlsx-Table_3_ARCHS4_Tissues_shANKRD1-Unnamed_76
Genes (34): ACO1, ADAMTS2, ADAMTS5, ADAMTS7, ARHGEF17, CALD1, CCN5, CDKN1A, CILK1, CLDN11, CORIN, CRIM1, EHD2, FHL1, GPC1, HSPB1, ITGA8, JPH2, LAYN, LRP10, MAFK, MFAP3L, MYO1B, MYO1D, NNT, OGDH, PMP22, PODN, SH3PXD2A, SNX7, SORBS2, TGFB1I1, TRAM2, TRPC6

Column: 41467_2024_45308_MOESM6_ESM.xlsx-Table_3_ARCHS4_Tissues_shANKRD1-Unnamed_77
Genes (34): ACTA2, ADAMTS2, ADAMTS5, ALDH3B1, ANKRD1, CLIC3, DIPK1A, EHD2, FHL1, GYS1, IRAG1, JAG1, LAYN, LIMS2, LZTR1, MMP19, MYO1C, MYO1E, NFASC, NLGN4Y, NPY5R, PARD3B, PDE3A, PRSS12, SCRN1, SERPINH1, SH3RF1, SLC2A10, SLC36A1, SMPD1, SORBS2, TNFAIP1, TXNDC5, WNT2

Column: 41467_2024_45308_MOESM6_ESM.xlsx-Table_3_ARCHS4_Tissues_shANKRD1-Unnamed_78
Genes (30): ARL4D, B4GALT2, CITED2, CPA4, DAB2, DHRS3, DIPK1A, DMPK, EPN2, FGFR2, FOSL2, GYS1, HEG1, JAG1, JPH2, KIF1C, LIMS2, MYO1C, MYO1E, NCS1, PARD3B, PDE3A, PMP22, PRRC2A, RDH5, SMPD1, TRAM2, TSPAN4, TUBA1A, WFDC1

Column: 41467_2024_45308_MOESM6_ESM.xlsx-Table_3_ARCHS4_Tissues_shANKRD1-Unnamed_79
Genes (30): ACTA2, ADAMTS1, ADAMTS2, ADAMTS7, ANKRD1, ARHGEF17, ATP2B4, ATP8B2, COL1A1, CRIM1, DRD1, FGFR2, FKBP10, FLNA, FOSL2, GSDME, GSN, HSPB7, IRAG1, JPH2, LATS2, MYO1B, NCS1, PKD2, PLEKHO2, PMP22, SGSH, TGFB1I1, TPD52L1, TSPAN18

Column: 41467_2024_45308_MOESM6_ESM.xlsx-Table_3_ARCHS4_Tissues_shANKRD1-Unnamed_80
Genes (30): ADAMTS2, ADAMTS5, ADAMTS7, ANKRD1, ARL4D, CDH11, CDKN1A, COL1A1, DHRS3, DMPK, DRD1, EHD2, GAS6, GSDME, GSG1, LAYN, LEP, MAMLD1, MSRB3, MYO1C, PARD3B, PCDHGC3, PRSS12, RNF103, SETD7, SH3D19, SH3PXD2A, SORBS2, TRAM2, ZBTB7B

Column: 41467_2024_45308_MOESM6_ESM.xlsx-Table_3_ARCHS4_Tissues_shANKRD1-Unnamed_81
Genes (29): ACP2, ACTA2, ADAMTS1, ANKRD1, BAMBI, CCN5, COL1A1, CRIM1, DAB2, DSP, FHL1, GSDME, IRAG1, JPH2, LATS2, MMP19, MYO1C, MYO1D, PARD3B, PCDHGC3, PLCB4, PRSS12, SH3D19, SH3PXD2A, SH3RF1, TAGLN, TINAGL1, WNT2, ZBTB7B

Column: 41467_2024_45308_MOESM6_ESM.xlsx-Table_3_ARCHS4_Tissues_shANKRD1-Unnamed_82
Genes (26): ADAMTS2, ADAMTS5, ADAMTSL4, AHNAK, CILK1, COL1A1, CTSZ, ESYT2, GSN, LATS2, LAYN, MAFK, MYO1C, MYO1D, P4HA1, PALLD, PARD3B, PMP22, PTGIS, SERAC1, SGSH, SLC36A1, SMPD1, TAX1BP3, TMEM98, WNT2

Column: 41467_2024_45308_MOESM6_ESM.xlsx-Table_3_ARCHS4_Tissues_shANKRD1-Unnamed_83
Genes (28): ACTC1, ADAMTS1, ADAMTS5, BAMBI, CDH11, CLDN11, COL1A1, DIPK1A, DMPK, HEG1, JAG1, LBH, LIMS2, LMCD1, LZTR1, MAFK, MYO1C, MYO1E, NCS1, P4HA1, PALLD, PLEKHO2, PODN, SEMA3C, SLC2A10, SORBS2, TGFB1I1, TMEM214

Column: 41467_2024_45308_MOESM6_ESM.xlsx-Table_3_ARCHS4_Tissues_shANKRD1-Unnamed_84
Genes (28): ADAMTS2, ADAMTS7, ANKRD1, ANXA6, ARHGEF17, ARL4D, DAB2, GADD45B, GAS6, HCN1, HSPB7, ITGA8, JPH2, LIMS2, LZTR1, MAFK, MAMLD1, MMP19, MYO1E, PCDHGC3, PLPPR4, PMP22, SETD7, SH3D19, SH3PXD2A, SMPD1, TAX1BP3, TMEM98

Column: 41467_2024_45308_MOESM6_ESM.xlsx-Table_3_ARCHS4_Tissues_shANKRD1-Unnamed_85
Genes (30): ACO1, ACTA2, ADAMTS2, ADAMTSL4, AHNAK, BAMBI, CRIM1, CTSZ, DHRS3, FGFR2, GAS6, GPR107, HAPLN3, HSD17B6, IRAG1, MAMLD1, MMP19, MYO1B, NCS1, PCDHGC3, PLCB4, POLH, RDH5, RNF103, SCRN1, SH3D19, SYNC, TMED4, TPD52L1, TSPAN18

Column: 41467_2024_45308_MOESM6_ESM.xlsx-Table_3_ARCHS4_Tissues_shANKRD1-Unnamed_86
Genes (28): ACO1, ADAMTS1, ADAMTS7, ANKRD1, COL1A1, CRIM1, DBN1, DIPK1A, DSP, GSDME, LATS2, LBH, LIMS2, MYO1C, PARD3B, PDE3A, PKD2, PLCB4, PLEKHO2, PNPLA2, PODN, SEMA3C, SH3PXD2A, SYNC, TAX1BP3, THBS2, TMEM150A, TSPAN18

Column: 41467_2024_45308_MOESM6_ESM.xlsx-Table_3_ARCHS4_Tissues_shANKRD1-Unnamed_87
Genes (26): ACTA2, ADAMTS1, ATP10A, CPD, DBN1, DDAH1, DHRS3, FGFR2, FSTL1, GAS6, GSDME, HSPB7, LATS2, LMCD1, LRP10, MSRB3, MYO1D, P4HA1, PMP22, PODN, SH3D19, SH3PXD2A, SLC2A10, SMPD1, TAGLN, TRAM2

Column: 41467_2024_45308_MOESM6_ESM.xlsx-Table_3_ARCHS4_Tissues_shANKRD1-Unnamed_88
Genes (25): ADAMTS7, ADAMTSL4, ADCY6, B4GALT2, BAMBI, CDH11, COL1A1, EHD2, FOSL2, HEG1, IRAG1, LEP, MAFK, NCS1, PALLD, PLCB4, PLPPR2, POLH, PRPS1, PRR5L, SH3RF1, SMPD1, SYNC, TNFAIP1, TRPC6

Column: 41467_2024_45308_MOESM6_ESM.xlsx-Table_3_ARCHS4_Tissues_shANKRD1-Unnamed_89
Genes (25): ADAMTS1, ADAMTS7, AHNAK, ANXA6, ARHGEF17, ARHGEF6, CCN5, CLEC3B, COL1A1, DAB2, EHD2, FKBP10, GSG1, ITGA8, KANK1, LATS2, LIMS2, MYO1E, OGDH, PARD3B, PKD2, RRBP1, SH3D19, SLC2A10, TAGLN

Column: 41467_2024_45308_MOESM6_ESM.xlsx-Table_3_ARCHS4_Tissues_shANKRD1-Unnamed_90
Genes (27): ACTA2, ACTC1, ADAMTS5, AHNAK, ANKRD1, CDKN1A, DAB2, DSP, FGFR2, FSTL1, GAS6, HCN1, HEG1, KANK1, LMCD1, MSRB3, MUC1, MYO1D, PALLD, PDE3A, PLEKHO2, PRSS12, SEMA3C, SH3D19, SMPD1, TAGLN, TRAM2

Column: 41467_2024_45308_MOESM6_ESM.xlsx-Table_3_ARCHS4_Tissues_shANKRD1-Unnamed_91
Genes (25): ACO1, ARHGEF17, ATP10A, BAMBI, CAMK2D, CLIC3, EHD2, GAS6, ITGA8, JPH2, KANK1, MAFK, MYO1C, NCS1, NFASC, PALMD, PAPSS2, PARD3B, PLCB4, POLH, PTGIS, SEMA3C, SH3RF1, TAGLN, TMEM150A

Column: 41467_2024_45308_MOESM6_ESM.xlsx-Table_3_ARCHS4_Tissues_shANKRD1-Unnamed_92
Genes (23): ACTA2, ADAMTS2, ADAMTS5, ADAMTS7, ADCY6, AHNAK, ATP10A, DAB2, GPC1, GPR107, GSDME, HIBADH, LATS2, LMCD1, MYO1B, PTGIS, SH3D19, SLC2A10, SYNC, TAGLN, TAX1BP3, THBS2, TSPAN18

Column: 41467_2024_45308_MOESM6_ESM.xlsx-Table_3_ARCHS4_Tissues_shANKRD1-Unnamed_93
Genes (21): ADAMTS7, ARL4D, CAMK2D, CITED2, DDAH1, ESYT2, FSTL1, GAS6, GPC1, GSN, HEG1, LEP, MYO1B, MYO1C, PRR5L, PRSS12, PTGIS, SEMA3C, SH3PXD2A, SLC2A10, TAGLN

Column: 41467_2024_45308_MOESM6_ESM.xlsx-Table_3_ARCHS4_Tissues_shANKRD1-Unnamed_94
Genes (23): ACTC1, ADAMTS1, AHNAK, ARHGEF17, FAM171B, FSTL1, GNA12, HEG1, JPH2, LATS2, MYO1C, PALLD, PAPSS2, PARD3B, PCDHGC3, PDE3A, PLPPR4, PMP22, SH3D19, SLC2A10, SYNC, TGFB1I1, THBS2

Column: 41467_2024_45308_MOESM6_ESM.xlsx-Table_3_ARCHS4_Tissues_shANKRD1-Unnamed_95
Genes (21): ACTA2, ADAMTS2, ADCY6, ARHGEF17, ATP10A, CDC42EP3, COPG1, FLNA, FSTL1, HEG1, MSRB3, P4HA1, PALLD, PAPSS2, PMP22, SEMA3C, SETD7, SMPD1, TAGLN, TRPC6, TSPAN18

Column: 41467_2024_45308_MOESM6_ESM.xlsx-Table_3_ARCHS4_Tissues_shANKRD1-Unnamed_96
Genes (19): ADCY6, ARHGEF17, ARL4D, BAMBI, CDH11, FHL1, IRAG1, LBH, LMF1, MBTPS2, NCS1, PLPPR2, PLPPR4, PMP22, PODN, PRSS12, THBS2, TMEM150A, ZNF106

Column: 41467_2024_45308_MOESM6_ESM.xlsx-Table_3_ARCHS4_Tissues_shANKRD1-Unnamed_97
Genes (20): ACO1, ACTA2, ALDH1B1, ANKRD1, ATP10A, CLDN11, CLEC3B, DHRS3, DIPK1A, FSTL1, IRAG1, ITGA8, MAFK, PARD3B, PLCB4, PRR5L, PRSS12, PTGIS, RDH5, SH3PXD2A

Column: 41467_2024_45308_MOESM6_ESM.xlsx-Table_3_ARCHS4_Tissues_shANKRD1-Unnamed_98
Genes (21): ACTA2, ADAMTS1, ADCY6, ARL4D, CLDN11, GPC1, HSPB7, LATS2, LIMS2, LMCD1, MAFK, MMP19, MYO1D, PALMD, PAPSS2, PARD3B, PMP22, RRBP1, SLC2A10, TAX1BP3, THBS2

Column: 41467_2024_45308_MOESM6_ESM.xlsx-Table_3_ARCHS4_Tissues_shANKRD1-Unnamed_99
Genes (19): ACTA2, ADAMTS7, ADCY6, ARL4D, CLEC3B, FLNA, FMN1, FSTL1, HEG1, LATS2, LIMS2, LZTR1, MGAT5, MSRB3, MYO1C, PALLD, SMPD1, TAX1BP3, USP40

Column: 41467_2024_45308_MOESM6_ESM.xlsx-Table_3_ARCHS4_Tissues_shANKRD1-Unnamed_100
Genes (20): ARHGEF17, CDH11, CLEC3B, FGFR2, GAS6, GPC1, LATS2, LIMS2, LMF1, MAMLD1, NCS1, PALMD, PAPSS2, PCDHGC3, PLCB4, SH3D19, SYNC, TMEM214, TNFAIP1, TSPAN18

Column: 41467_2024_45308_MOESM6_ESM.xlsx-Table_3_ARCHS4_Tissues_shANKRD1-Unnamed_101
Genes (21): ADCY6, ANKRD1, ARF6, CDH11, DDAH1, DMD, FGFR2, GPC1, ITGA8, LATS2, LEP, MGAT5, MSRB3, MYO1E, PALMD, PKD2, PNPLA2, PRSS12, SLC36A1, SYNC, TMEM214

Column: 41467_2024_45308_MOESM6_ESM.xlsx-Table_3_ARCHS4_Tissues_shANKRD1-Unnamed_102
Genes (16): APBB1, DBN1, DDAH1, DSP, FLNA, GPC1, MAMLD1, MMP19, MUC1, MYO1B, PALLD, PARD3B, PMP22, PODN, TAGLN, TRAM2

Column: 41467_2024_45308_MOESM6_ESM.xlsx-Table_3_ARCHS4_Tissues_shANKRD1-Unnamed_103
Genes (19): CAMK2D, CDC42EP3, CDH11, CLDN11, CORIN, FLNA, GSN, LIMS2, LMCD1, MGAT5, MSRB3, MYO1C, MYO1E, PALLD, PCDHGC3, PTGIS, SH3RF1, TAGLN, TAX1BP3

Column: 41467_2024_45308_MOESM6_ESM.xlsx-Table_3_ARCHS4_Tissues_shANKRD1-Unnamed_104
Genes (18): ACTA2, ADAMTS7, AHNAK, CDH11, DMD, GAS6, GPC1, GSDME, GSN, LIMS2, MMP19, MYO1C, PCDHGC3, PLEKHO2, PLPPR2, SGSH, SLC2A10, TSPAN18

Column: 41467_2024_45308_MOESM6_ESM.xlsx-Table_3_ARCHS4_Tissues_shANKRD1-Unnamed_105
Genes (16): ACTC1, ADAMTS5, APBB1, ARL4D, GAS6, HEG1, ITGA8, LIMS2, PCDHGC3, PLEKHO2, PNPLA2, PODN, SEMA3C, SH3D19, SYNC, ZNF106

Column: 41467_2024_45308_MOESM6_ESM.xlsx-Table_3_ARCHS4_Tissues_shANKRD1-Unnamed_106
Genes (14): ARHGEF17, CORIN, DHRS3, FSTL1, GAS6, GSDME, LATS2, MMP19, MYO1D, PLPPR4, PMP22, SORBS2, SYNC, TAGLN

Column: 41467_2024_45308_MOESM6_ESM.xlsx-Table_3_ARCHS4_Tissues_shANKRD1-Unnamed_107
Genes (14): BPGM, DBN1, GSN, GYS1, MAMLD1, MYO1C, MYO1E, PALLD, PLPPR2, PRR5L, SLC36A1, SRR, SYNC, TAX1BP3

Column: 41467_2024_45308_MOESM6_ESM.xlsx-Table_3_ARCHS4_Tissues_shANKRD1-Unnamed_108
Genes (16): ARB2A, CDH11, DBN1, GAS6, JPH2, LIMS2, MYO1E, NFASC, PLEKHO2, PODN, PTGIS, SEMA3C, SORT1, TAGLN, THBS2, TSPAN18

Column: 41467_2024_45308_MOESM6_ESM.xlsx-Table_3_ARCHS4_Tissues_shANKRD1-Unnamed_109
Genes (16): ADAMTS2, AHNAK, ATP10A, FSTL1, GAS6, ITGA8, LEP, MYO1B, MYO1C, NFASC, PCDHGC3, PRSS12, SLC2A10, SYNC, TAGLN, TCEAL4

Column: 41467_2024_45308_MOESM6_ESM.xlsx-Table_3_ARCHS4_Tissues_shANKRD1-Unnamed_110
Genes (14): ADCY6, ARF6, ATP2B4, HEG1, LBH, LIMS2, MMP19, MYO1C, PALMD, PARD3B, PMP22, SEMA3C, SYNC, THBS2

Column: 41467_2024_45308_MOESM6_ESM.xlsx-Table_3_ARCHS4_Tissues_shANKRD1-Unnamed_111
Genes (15): ACTA2, ACTC1, ALDH1B1, ARHGEF17, DBN1, FSTL1, GSDME, MSRB3, MUC1, PDE4DIP, PLPPR4, PMP22, SCRN1, TAGLN, TAX1BP3

Column: 41467_2024_45308_MOESM6_ESM.xlsx-Table_3_ARCHS4_Tissues_shANKRD1-Unnamed_112
Genes (12): ARL4D, ATP10A, CAMK2D, GPC1, LIMS2, PAPSS2, PLEKHO2, RRBP1, SH3PXD2A, SORBS2, TAGLN, TSPAN18

Column: 41467_2024_45308_MOESM6_ESM.xlsx-Table_3_ARCHS4_Tissues_shANKRD1-Unnamed_113
Genes (13): ADAMTSL4, ADCY6, AHNAK, FLNA, GAS6, NT5DC3, PLCB4, PLPPR2, PMP22, PNPLA2, PRSS12, RRBP1, THBS2

Column: 41467_2024_45308_MOESM6_ESM.xlsx-Table_3_ARCHS4_Tissues_shANKRD1-Unnamed_114
Genes (12): ADAMTS1, DMD, FSTL1, LATS2, LMF1, MSRB3, PARD3B, PODN, SEMA3C, SYNC, THBS2, ZNF106

Column: 41467_2024_45308_MOESM6_ESM.xlsx-Table_3_ARCHS4_Tissues_shANKRD1-Unnamed_115
Genes (13): APBB1, ATP10A, CLDN11, DDAH1, FSTL1, LIMS2, MUC1, MYO1C, PAPSS2, PLPPR4, SMPD1, STX2, TAGLN

Column: 41467_2024_45308_MOESM6_ESM.xlsx-Table_3_ARCHS4_Tissues_shANKRD1-Unnamed_116
Genes (13): ACTA2, ACTC1, ADCY6, CORIN, GPC1, HCN1, NCS1, PAPSS2, PLPPR2, RRBP1, SORT1, THBS2, TMEM214

Column: 41467_2024_45308_MOESM6_ESM.xlsx-Table_3_ARCHS4_Tissues_shANKRD1-Unnamed_117
Genes (12): ADCY6, ANXA6, ARL4D, FLNA, FSTL1, HSD17B6, MGAT5, PALLD, PCDHGC3, SEMA3C, SORT1, TSPAN18

Column: 41467_2024_45308_MOESM6_ESM.xlsx-Table_3_ARCHS4_Tissues_shANKRD1-Unnamed_118
Genes (10): CDC42EP3, FSTL1, GPC1, KIF1C, LATS2, LMF1, PAPSS2, PCDHGC3, PMP22, SORBS2

Column: 41467_2024_45308_MOESM6_ESM.xlsx-Table_3_ARCHS4_Tissues_shANKRD1-Unnamed_119
Genes (10): CDH11, DDAH1, FLNA, HDAC7, HSD17B6, LMCD1, MSRB3, PAPSS2, PDE4DIP, TCEAL3

Column: 41467_2024_45308_MOESM6_ESM.xlsx-Table_3_ARCHS4_Tissues_shANKRD1-Unnamed_120
Genes (12): ADCY6, CLEC3B, GPC1, ITGA8, LIMS2, MOSPD3, MYO1E, PODN, POLH, SORBS2, TMEM214, ZNF106

Column: 41467_2024_45308_MOESM6_ESM.xlsx-Table_3_ARCHS4_Tissues_shANKRD1-Unnamed_121
Genes (11): ADAMTS7, ANO10, DHRS3, MMP19, MUC1, MYO1B, PALLD, PCDHGC3, PNPLA2, THBS2, TPD52L1

Column: 41467_2024_45308_MOESM6_ESM.xlsx-Table_3_ARCHS4_Tissues_shANKRD1-Unnamed_122; 41467_2024_45308_MOESM13_ESM.xlsx-4d-Unnamed_122
Genes (8): CDH11, FSTL1, GPC1, MGAT5, MYO1C, MYO1E, SH3D19, TAX1BP3

Column: 41467_2024_45308_MOESM6_ESM.xlsx-Table_3_ARCHS4_Tissues_shANKRD1-Unnamed_123
Genes (11): ACTC1, FLNA, GAS6, GPC1, ITGA8, MYO1B, PAPSS2, PMP22, PODN, STX2, TRPC6

Column: 41467_2024_45308_MOESM6_ESM.xlsx-Table_3_ARCHS4_Tissues_shANKRD1-Unnamed_124
Genes (11): ADCY6, CORIN, FLNA, MAMLD1, MMP19, MSRB3, MYO1B, MYO1C, PTGIS, SYNC, ZNF106

Column: 41467_2024_45308_MOESM6_ESM.xlsx-Table_3_ARCHS4_Tissues_shANKRD1-Unnamed_125
Genes (10): ACTC1, DBN1, GSDME, LMF1, MAMLD1, MYO1C, NLGN4Y, PCDHGC3, SLC2A10, TAX1BP3

Column: 41467_2024_45308_MOESM6_ESM.xlsx-Table_3_ARCHS4_Tissues_shANKRD1-Unnamed_126; 41467_2024_45308_MOESM13_ESM.xlsx-4d-Unnamed_126
Genes (7): CLEC3B, GAS6, HEG1, LIMS2, PCDHGC3, PMP22, TAGLN

Column: 41467_2024_45308_MOESM6_ESM.xlsx-Table_3_ARCHS4_Tissues_shANKRD1-Unnamed_127; 41467_2024_45308_MOESM13_ESM.xlsx-4d-Unnamed_127
Genes (8): ARHGEF17, ATP2B4, GSDME, MSRB3, MUC1, PLPPR2, PODN, SYNC

Column: 41467_2024_45308_MOESM6_ESM.xlsx-Table_3_ARCHS4_Tissues_shANKRD1-Unnamed_128; 41467_2024_45308_MOESM13_ESM.xlsx-4d-Unnamed_128
Genes (7): AHNAK, FAM171B, GPC1, MYO1B, MYO1D, PODN, TAGLN

Column: 41467_2024_45308_MOESM6_ESM.xlsx-Table_3_ARCHS4_Tissues_shANKRD1-Unnamed_129; 41467_2024_45308_MOESM13_ESM.xlsx-4d-Unnamed_129
Genes (7): DHRS3, MYO1C, MYO1E, PLPPR2, PRSS12, SEMA3C, ZNF106

Column: 41467_2024_45308_MOESM6_ESM.xlsx-Table_3_ARCHS4_Tissues_shANKRD1-Unnamed_130; 41467_2024_45308_MOESM13_ESM.xlsx-4d-Unnamed_130
Genes (6): APBB1, MYO1B, PARD3B, PLPPR4, PMP22, SEMA3C

Column: 41467_2024_45308_MOESM6_ESM.xlsx-Table_3_ARCHS4_Tissues_shANKRD1-Unnamed_131; 41467_2024_45308_MOESM13_ESM.xlsx-4d-Unnamed_131
Genes (5): ATP10A, CDIPT, CLDN11, MAMLD1, MYO1C

Column: 41467_2024_45308_MOESM6_ESM.xlsx-Table_3_ARCHS4_Tissues_shANKRD1-Unnamed_132; 41467_2024_45308_MOESM13_ESM.xlsx-4d-Unnamed_132
Genes (6): ACTA2, ATP10A, HSD17B6, LEP, LIMS2, PCDHGC3

Column: 41467_2024_45308_MOESM6_ESM.xlsx-Table_3_ARCHS4_Tissues_shANKRD1-Unnamed_133; 41467_2024_45308_MOESM13_ESM.xlsx-4d-Unnamed_133
Genes (5): ARL4D, LEP, PMP22, PRR5L, THBS2

Column: 41467_2024_45308_MOESM6_ESM.xlsx-Table_3_ARCHS4_Tissues_shANKRD1-Unnamed_134; 41467_2024_45308_MOESM13_ESM.xlsx-4d-Unnamed_134
Genes (6): FSTL1, MSRB3, PLCB4, PMP22, PODN, RRBP1

Column: 41467_2024_45308_MOESM6_ESM.xlsx-Table_3_ARCHS4_Tissues_shANKRD1-Unnamed_135; 41467_2024_45308_MOESM13_ESM.xlsx-4d-Unnamed_135
Genes (6): DHRS3, FAM171B, LATS2, MAMLD1, PAPSS2, THBS2

Column: 41467_2024_45308_MOESM6_ESM.xlsx-Table_3_ARCHS4_Tissues_shANKRD1-Unnamed_136; 41467_2024_45308_MOESM13_ESM.xlsx-4d-Unnamed_136
Genes (6): ADCY6, DDAH1, FSTL1, GSDME, LIMS2, MYO1D

Column: 41467_2024_45308_MOESM6_ESM.xlsx-Table_3_ARCHS4_Tissues_shANKRD1-Unnamed_137; 41467_2024_45308_MOESM13_ESM.xlsx-4d-Unnamed_137
Genes (5): GSDME, LMF1, NFASC, PAPSS2, TMEM214

Column: 41467_2024_45308_MOESM6_ESM.xlsx-Mesenchymal_signature-Gene_Symbol; 41467_2024_45308_MOESM13_ESM.xlsx-4d-Unnamed_0; 41467_2024_45308_MOESM13_ESM.xlsx-4e-Figure_4e; 41467_2024_45308_MOESM13_ESM.xlsx-4f-Unnamed_3; 41467_2024_45308_MOESM13_ESM.xlsx-s3e-Unnamed_2
Genes (254): ACO1, ACTA2, ACTB, ACTC1, ACTG1, ACTN4, ADAMTS1, ADAMTS2, ADAMTS5, ADAMTS7, ADAMTSL4, ADCY6, ADH5, AHNAK, AJUBA, ALDH1B1, ALDH3B1, ALPK2, ANAPC15, ANKRD1, ANKRD13A, ANO10, ANXA6, APBB1, ARB2A, ARF6, ARHGAP1, ARHGEF17, ARL4D, ARMCX2, ARNT2, ATP10A, ATP2B4, ATP8B2, B4GALT2, BAMBI, BMPER, BPGM, BST1, CALD1, CAMK2D, CCDC92, CCN5, CD151, CD99L2, CDC42EP3, CDH11, CDIPT, CDKN1A, CEMIP, CERCAM, CHD3, CITED2, CLDN11, CLEC3B, CLIC3, CNN1, COL1A1, COMT, COPG1, CORIN, CPA4, CREB3L1, CRIM1, CSF1, CTSZ, CYB5R3, DAAM2, DAB2, DAG1, DBN1, DDAH1, DEPTOR, DHRS3, DIPK1A, DIXDC1, DMD, DMPK, DRD1, DSP, DYNC1LI2, EFEMP1, EHD2, EPB41L1, EPDR1, FAM171B, FBN2, FHL1, FKBP10, FKBP9, FLNA, FMN1, FOSL2, FRMD6, FSTL1, GADD45B, GAS6, GLMP, GNB4, GPC1, GSDME, GSG1, GYG2, GYS1, HAPLN3, HDAC7, HEG1, HIBADH, HSD17B6, HSPB1, HSPB7, HSPG2, IGFBP4, IL13RA1, IRAG1, ITGA8, JAG1, JPH2, KCNE4, KCTD11, KCTD9, KIF1C, LATS2, LAYN, LBH, LEP, LIMCH1, LIMS2, LMCD1, LMF1, LMO7, LRP10, LZTR1, MAFK, MAGED1, MAMLD1, MAP1A, MAP4, MBTPS2, MCFD2, MFAP3L, MGAT5, MMP19, MOSPD3, MSRB3, MUC1, MXRA8, MYADM, MYL6, MYLK, MYO1B, MYO1C, MYO1D, MYO1E, NCS1, NDFIP2, NDST1, NFASC, NIPAL3, NLGN4Y, NT5DC3, OPN3, OXTR, P4HA1, PALLD, PALMD, PAPSS2, PARD3B, PCDHGC3, PCOLCE, PDE3A, PDE4DIP, PIAS3, PKD2, PLBD2, PLCB4, PLEKHO2, PLXNA3, PMP22, PODN, POLH, PPIC, PRR5L, PRSS12, PSG4, PSG5, PTGIS, PVR, RBM3, RDH5, RHOBTB1, ROR1, RRBP1, RUSC2, RWDD2B, SCRN1, SDC3, SEMA3C, SERAC1, SERPINH1, SETD7, SGSH, SH3D19, SH3PXD2A, SH3RF1, SHISA4, SLC16A2, SLC16A3, SLC2A10, SLC36A1, SMG6, SMPD1, SNX7, SORBS2, SORT1, SPOCD1, SRR, SSH1, STC2, STX2, SYNC, TAGLN, TAT, TAX1BP3, TCAF1, TCEAL3, TCEAL4, TGFB1I1, THBS2, TINAGL1, TMED4, TMEM150A, TMEM214, TMEM263, TMEM98, TMTC1, TNFAIP1, TOM1L2, TPD52L1, TRAM2, TRPC6, TSPAN4, TUBA1A, TWSG1, TXNDC5, UGCG, USP40, VAT1, VCL, VSTM4, WFDC1, WNT2, WNT5A, ZNF106
